Paper: PMC12824658
Source: Rummagene, which extracts columns of genes from supplementary tables. Genes are given as human symbols even where the study used another organism, and not in the table's order.

Column: BLOOD_BLD-2024-026936-mmc1.pdf-19-Angen
Genes (9): CD14 CD19 CD1A CD33 CD34 FLT3 FUT4 IL3RA MME

Column: BLOOD_BLD-2024-026936-mmc1.pdf-20-Angen
Genes (14): CD14 CD34 CD38 CD4 CD7 CD8A CLEC12A FUT4 ITGA6 MME NCAM1 PTPRC TFRC THY1

Column: BLOOD_BLD-2024-026936-mmc1.pdf-25-Gene
Genes (12): CD79A CEBPA CSF1R DNTT EBF1 FCGR1A GAPDH IGLL1 MPO PAX5 RAG1 SPI1
